Source: Rummagene, which extracts columns of genes from supplementary tables. Genes are given as human symbols even where the study used another organism, and not in the table's order.

Genes (20): CLK2, CLK3, CLK4, CSF1R, CSK, CSNK1A1, CSNK1A1L, CSNK1D, CSNK1E, CSNK1G1, CSNK1G2, CSNK1G3, CSNK2A1, CSNK2A2, DAPK1, DAPK2, DAPK3, DCLK1, DCLK2, MATK
Column: jm5c01160_si_001.pdf-94-CLK1

Genes (26): EPHA2, EPHA3, EPHA4, EPHA5, EPHA6, EPHA7, EPHA8, EPHB1, EPHB2, EPHB3, EPHB4, EPHB6, ERBB2, ERBB3, ERBB4, ERN1, FER, FES, FGFR1, FGFR2, FGFR3, MAPK1, MAPK15, MAPK3, MAPK7, PTK2
Column: jm5c01160_si_001.pdf-95-EPHA1

Genes (33): LATS2, LCK, LIMK1, LIMK2, LRRK2, LTK, LYN, MAK, MAP2K1, MAP2K2, MAP2K3, MAP2K4, MAP2K5, MAP2K6, MAP3K1, MAP3K13, MAP3K15, MAP3K2, MAP3K3, MAP3K4, MAP4K2, MAP4K3, MAP4K4, MAP4K5, MAPKAPK2, MAPKAPK5, MARK1, MARK2, MARK3, MARK4, MAST1, STK10, STK11
Column: jm5c01160_si_001.pdf-96-LATS1

Genes (26): DSTYK, EIF2AK2, PLK2, PLK3, PLK4, PRKCD, PRKCE, PRKCH, PRKCI, PRKCQ, PRKD1, PRKD2, PRKD3, PRKG1, PRKG2, PRKX, PTK2B, RAF1, RET, RIOK1, RIOK2, RIOK3, RIPK1, RIPK2, RIPK4, SIK3
Column: jm5c01160_si_001.pdf-97-PLK1

Genes (23): NUAK2, RPS6KB1, SBK1, SGK1, SGK2, SGK3, SIK2, SLK, SNRK, SRC, SRMS, SRPK1, SRPK2, SRPK3, STK16, STK33, STK35, STK36, STK39, SYK, TAOK1, TAOK2, TAOK3
Column: jm5c01160_si_001.pdf-98-RSK2_Kin_Dom_2-C-terminal

Genes (28): CAMK2B, CAMK2D, CAMK2G, CAMK4, CAMKK1, CAMKK2, CASK, CDK11A, CDK11B, CDK13, CDK2, CDK3, CDK4, CDK5, CDK7, CDK8, CDK9, CDKL1, CDKL2, CDKL3, CDKL5, CHEK1, CHEK2, CIT, CLK1, CLK2, CLK3, CLK4
Column: jm5c01160_si_001.pdf-99-CAMK2A

Genes (28): CDC42BPG, CSNK1G2, CSNK1G3, CSNK2A1, CSNK2A2, DAPK1, DAPK2, DAPK3, DCLK1, DCLK2, DCLK3, DDR1, DDR2, DMPK, DYRK1A, DYRK1B, DYRK2, EGFR, EIF2AK1, EPHA1, EPHA2, EPHA3, EPHA4, EPHA5, EPHA6, MATK, STK17A, STK17B
Column: jm5c01160_si_001.pdf-100-CSNK1G1

Genes (11): MAP2K1, MAP2K2, MAP2K3, MAP2K4, MAP2K5, MAP2K6, MARK2, MARK3, MARK4, MAST1, MELK
Column: jm5c01160_si_001.pdf-102-MARK1

Genes (29): MTOR, MUSK, MYLK, MYLK2, MYLK4, MYO3A, MYO3B, NEK1, NEK10, NEK11, NEK2, NEK3, NEK4, NEK5, NEK6, NEK7, NEK9, NIM1K, NLK, OSR1, PAK1, PAK2, PAK3, PAK4, PAK5, PAK6, STK24, STK26, STK38L
Column: jm5c01160_si_001.pdf-104-MST2

Genes (20): DSTYK, EIF2AK2, PRKD2, PRKD3, PRKG1, PRKG2, PRKX, PTK2B, RAF1, RET, RIOK1, RIOK2, RIOK3, RIPK1, RIPK2, RIPK4, ROCK1, ROCK2, ROS1, SIK3
Column: jm5c01160_si_001.pdf-106-PRKD1

Genes (11): EPHA3, EPHA4, EPHA5, EPHA6, EPHA7, EPHA8, EPHB1, EPHB2, EPHB3, EPHB4, EPHB6
Column: jm5c01160_si_001.pdf-108-EPHA2

Genes (22): ERN1, FER, FES, FGFR1, FGFR2, FGFR3, FGFR4, FGR, FLT1, FLT3, FLT4, FRK, FYN, GAK, GRK1, GRK2, GRK3, GRK4, GRK7, MAPK15, MAPK7, PTK2
Column: jm5c01160_si_001.pdf-109-ERK2

Genes (13): NEK5, NEK6, NEK7, NEK9, NIM1K, NLK, OSR1, PAK1, PAK2, PAK3, PAK4, PAK5, PAK6
Column: jm5c01160_si_001.pdf-111-NEK4

Genes (12): PLK3, PLK4, PRKCD, PRKCE, PRKCH, PRKCI, PRKCQ, PRKD1, PRKD2, PRKD3, PRKG1, PRKG2
Column: jm5c01160_si_001.pdf-113-PLK2

Genes (10): SRPK3, STK16, STK33, STK35, STK36, STK39, SYK, TAOK1, TAOK2, TAOK3
Column: jm5c01160_si_001.pdf-115-SRPK2

Genes (5): CAMK1G, CAMK2A, CAMK2B, CAMK2D, CAMK2G
Column: jm5c01160_si_001.pdf-116-CAMK1D

Genes (31): CDK7, CDK8, CDK9, CDKL1, CDKL2, CDKL3, CDKL5, CHEK1, CHEK2, CIT, CLK1, CLK2, CLK3, CLK4, CSF1R, CSK, CSNK1A1, CSNK1A1L, CSNK1D, CSNK1E, CSNK1G1, CSNK1G2, CSNK1G3, CSNK2A1, CSNK2A2, DAPK1, DAPK2, DAPK3, DCLK1, DCLK2, MATK
Column: jm5c01160_si_001.pdf-117-CDK5

Genes (12): GRK4, GRK7, GSK3A, GSK3B, HASPIN, HCK, HIPK1, HIPK2, HIPK3, HIPK4, HUNK, MAP4K1
Column: jm5c01160_si_001.pdf-118-GRK3; jm5c01160_si_001.pdf-126-GRK3

Genes (30): CDC42BPA, CDC42BPB, MAP2K1, MAP2K2, MAP2K3, MAP2K4, MAP2K5, MAP2K6, MAP2K7, MAP3K10, MAP3K11, MAP3K9, MARK2, MARK3, MARK4, MAST1, MELK, MERTK, MET, MINK1, MKNK1, MKNK2, MST1, MST1R, MTOR, MUSK, MYLK, STK24, STK26, STK3
Column: jm5c01160_si_001.pdf-120-MARK1; jm5c01160_si_001.pdf-129-MARK1

Genes (15): NEK3, NEK4, NEK5, NEK6, NEK7, NEK9, NIM1K, NLK, OSR1, PAK1, PAK2, PAK3, PAK4, PAK5, PAK6
Column: jm5c01160_si_001.pdf-121-NEK2; jm5c01160_si_001.pdf-130-NEK2

Genes (17): EPHA2, EPHA3, EPHA4, EPHA5, EPHA6, EPHA7, EPHA8, EPHB1, EPHB2, EPHB3, EPHB4, EPHB6, ERBB2, ERBB3, ERBB4, MAPK1, MAPK3
Column: jm5c01160_si_001.pdf-125-EPHA1

Genes (17): LATS2, LCK, LIMK1, LIMK2, LRRK2, LTK, LYN, MAK, MAP3K1, MAP3K13, MAP3K15, MAP3K2, MAP3K3, MAP3K4, MAP4K2, STK10, STK11
Column: jm5c01160_si_001.pdf-127-LATS1

Genes (23): ANKK1, AURKA, AURKB, AURKC, AXL, BLK, BMP2K, BMPR1A, BMPR1B, BMPR2, BMX, BRAF, BRSK1, BRSK2, BTK, BUB1, CAMK1, CAMK1D, CAMK1G, MAP3K5, MAP3K6, NUAK1, PTK6
Column: jm5c01160_si_001.pdf-133-AMPK-alpha2

Genes (22): EPHA2, EPHA3, EPHA4, EPHA5, EPHA6, EPHA7, EPHA8, EPHB1, EPHB2, EPHB3, EPHB4, EPHB6, ERBB2, ERBB3, ERBB4, ERN1, FER, MAPK1, MAPK15, MAPK3, MAPK7, PTK2
Column: jm5c01160_si_001.pdf-134-EPHA1

Genes (12): NEK6, NEK7, NEK9, NIM1K, NLK, OSR1, PAK1, PAK2, PAK3, PAK4, PAK5, PAK6
Column: jm5c01160_si_001.pdf-136-NEK5

Paper: PMC12434667
